Source: Rummagene, which extracts columns of genes from supplementary tables. Genes are given as human symbols even where the study used another organism, and not in the table's order.

Genes (8): TERT, MYNN, ACTRT3, EPB41L4A, SMAD3, STN1, LRRC34, PCNX2
Column: ncomms14517-s3.xlsx-Sheet1-Unnamed_17
Caption: Supplementary Data 2Functional annotation of lead and correlated variants at GWAS risk loci (r2=0.75 in Icelandic population) from Haploreg, ENCODE, Ensembl, GtEX, TargetFinder, Blood eQTL browser and Regulatory Elements Database

Paper: PMC5316879
